Paper: PMC12721125 (part 38 of 164)
Source: Rummagene, which extracts columns of genes from supplementary tables. Genes are given as human symbols even where the study used another organism, and not in the table's order.

Column: peerj-13-20467-s006.xlsx-c5_go_v2023_2_Hs_symbols-Unnamed_94
Genes (1559): MAPKAPK2, HIPK1, TAF11L8, CFAP20, GHRL, FOXO3, HEXA, DHX33, HOXB13, SHOX2, GNAT2, CARD8, TNNI3K, POLR2F, SRPX2, DVL2, MTSS2, SIK1, KCNC4, EXOSC6, APP, MTF2, MME, FAAH, SLC25A22, CCR7, CISD2, NCOA1, ATOH8, ETFB, TLR2, CCNE1, SRD5A1, CLC, FCGR3A, EDN1, TANC1, TDRD6, DLL1, BIN2, MAP10, KCNMB4, F2RL3, DMRTA2, DLG2, DSN1, ALAS1, SRM, SEPTIN6, BID, WDR6, DDX28, PARP1, MCL1, CXCL12, TCIRG1, TERT, IL6, KCNE1, PDCD2, SIRT6, SDR16C5, IL12B, PTEN, CYTH3, NOD2, CLYBL, LYL1, NPY, FGF20, MT-ND4, SEMA4A, ENY2, ZDHHC5, NDST2, ARMCX3, RPH3AL, ESRP2, CDC42EP3, TOMM40L, NKG7, OCIAD2, ENG, PDK1, STAU1, LRP6, MCM6, AVIL, BICRAL, DRG1, DNHD1, HHAT, ITGB5, BCL7C, EMD, SLC30A1, DGKB, DCTN4, SLC39A14, LCE1D, JAK2, JADE1, DCUN1D5, NDUFS6, MTX2, PCSK9, CD8B2, CDKN2D, RAB5B, UBASH3B, PER1, LTBR, TREM2, OR1D2, DBNDD1, CERT1, ALMS1, IL11, CLU, KCNS3, TET1, STMN4, EVI5L, PLD6, SLC52A1, WFDC13, AQP4, IL1B, DEPTOR, DPEP1, SFRP1, SMAD7, GFM2, TP53, ANKZF1, SNAP23, KBTBD7, SSU72L2, RIMS1, SNAI1, LGALS9, SYT11, LCMT1, NECAB2, CCDC57, AQP10, XIAP, EDN3, ASIC2, STK39, F3, TTBK2, GSTO1, CR1, MT1F, BMAL1, ARHGAP42, INPP5A, CENPN, OASL, GIP, CD22, TFPT, KIAA0319, PAX8, TMBIM1, CAV1, OPA1, NTRK2, CCR6, PIK3CB, DRC4, EXOSC8, CATSPER1, GUCA1ANB-GUCA1A, GTF2F2, SLC22A8, MAP9, CSGALNACT1, RGN, PDGFRA, RUNX1, IST1, CBARP, EYA2, CDK10, ICMT, HNRNPD, CMPK2, FEM1B, OSBP, SLC13A4, CAPNS1, TNRC6B, PDX1, CCL5, CD2AP, STX5, ITGAM, LZTFL1, CRACR2B, GNB1, CRPPA, SUCLG2, ELF4, KCTD8, RYR2, USP19, BAG3, NPC1, IMPDH2, ZDHHC15, TUT4, ATG2A, SLC1A7, FZD2, ATP8B2, PRDX4, SMPD1, CFAP184, BASP1, ERBB3, ATP6V1G2, ATP1A2, PDCD4, DDA1, HMOX1, HSPD1, ATP5ME, OR10X1, NR3C2, H3-3A, PFDN4, FLCN, FMR1, PARD3, BLOC1S6, PARK7, HEXB, METTL5, CCL19, DYRK1A, CHMP6, HSPA4, SERPINH1, ALDH3B2, ATF4, XPO6, FYN, HTR5A, BMPR2, SLC26A5, HKDC1, ERCC4, CCDC8, AURKC, CD1B, NFE2L2, DEFB106B, RARRES2, FBLN1, CLASRP, NUP88, IL24, VCL, GLI3, CLDN23, TOX, SEMA6D, TRMT112, EOMES, NDNF, CASR, PHF6, PRAP1, KAT2B, COL1A1, TPM1, UQCR10, RADX, KRTAP9-6, NODAL, PLIN2, SNX4, ORAI1, OR11L1, CDC40, ARHGAP1, FOS, PALM3, PLCB1, PLA2G10, USH1C, CHUK, AXIN2, HSPH1, SLAMF1, EZR, FCHO1, PDGFRB, LHPP, TENM4, H4C14, CDC23, RIPK2, TIFAB, EBNA1BP2, NLRP7, UBQLN2, EGF, ZC3H12A, CUX1, KNG1, ERBIN, PLG, DEFB118, DYNLT1, VEGFA, PTPN6, GPR3, BMP7, TTLL1, SLC13A3, FANCA, F8A2, SPAST, ADPGK, RSAD2, PDK4, CPTP, HSP90AB1, ATP6V0E2, FOXC1, KDR, STX6, CMTM5, MYBBP1A, PIGU, ARF6, LAMP3, GDF6, WNT6, TIPE3, SBDS, PIAS4, PPIE, ATP5PD, RXFP1, FBXW8, MYH6, ST3GAL2, KLHL40, CLVS1, OPN5, ARRB2, EPHA2, CHGB, RASA3, INPP5J, HOXB6, SRSF4, FTO, TCN2, ATP6V1D, SORBS1, DRD5, CCN6, RPL35, MYH14, SLC38A1, FXR2, TRIM31, KDM5A, BFSP2, ARHGAP11B, RAP1A, CLRN2, SRF, ZZZ3, WNK2, MEGF8, ROR2, TASL, MRPS2, CBLL2, HESX1, CCDC137, BRAF, EPHA1, RTN4R, HSPA8, GCG, NPM1, CALHM3, DROSHA, BRSK2, APOL2, TBX15, DYNLT3, PGLYRP1, GLRX, FOXA2, CHST11, GBP5, ZDHHC14, MDK, MACF1, DNM3, ZDHHC7, ARHGEF18, HDGFL2, B2M, HSPB1, PIGV, OBSL1, CD40LG, GJA5, SUPT6H, FOXP1, ATP6V1C1, WBP1L, NOTCH2, PELI1, HHEX, LACRT, MAPK14, NRL, LDLRAD4, STX4, PPP2CA, COL13A1, PFN1, FXN, NUP155, HCLS1, UEVLD, CELF1, LINGO1, FIS1, TBXA2R, BPNT2, SGPP2, PTPRC, CDH1, PLK3, GNB3, SGMS2, PYGO1, CFAP70, CEP55, VPS13C, MCRS1, HCK, HIPK2, DHX58, PPP3CA, SIRT2, PPFIA3, SPI1, TARS1, NOG, SLC23A1, PIK3CD, SHH, GAD2, IFITM3, TMEM214, LHX8, HES1, NDUFS3, TMEM119, PADI2, EIF2B1, IL23R, NAP1L3, RAD51C, DAZ4, IL6R, P3H2, RPGRIP1, STK26, SASH3, COL5A1, IL20, MGAM, CNOT7, TNFSF11, MLYCD, BRINP3, PDCD1, MRPS28, NR0B1, MAPK7, TMEM106B, DCST2, RYR3, DCLRE1C, WAC, FGF10, UTY, NHP2, ARHGEF1, SLC22A1, PIN1, SLC36A3, MTO1, C4B, LILRA5, HDAC7, PRDM8, HMGB1, CYP7A1, IAPP, CACNA1S, WNT2, CASP2, GGT6, SFRP2, TMIGD2, SLC38A2, RSPO2, LIMK2, SCRN1, TAF1, GTPBP1, CYP19A1, CNR1, HS2ST1, IPO9, CAPZB, DAXX, ECEL1, TNNI3, DRD2, CHRNA3, ARHGEF7, LIG4, SPRY2, NME1, NSMF, ATP4B, CASS4, SPON2, PLA2G3, ERLIN2, CDC7, C21orf91, NSG2, ATF3, TUBAL3, TFDP1, HAMP, NVL, LMBR1, AXL, RAD51B, PARPBP, GATA3, CS, BEX4, SLC25A12, BLM, ITGB1BP1, CSPG4, KDM5B, NEGR1, SEMA4C, LYG2, PTPN13, CDX4, VDAC1, SACK1G, TESC, SRP9, GAK, CA2, DPM1, RHEB, PHACTR4, C8orf44-SGK3, PPARGC1A, KCNG1, OSBPL5, SALL1, SLC13A1, CHMP5, DAP, HAPLN2, CFAP45, RAF1, LRRC47, SAP30, RAB12, ATP8B3, USP17L2, JPH2, ATP5MC1, ARHGAP21, RP1, GRM4, COX5A, NCOR1, SGCD, TPR, TAP1, TET3, SLC12A4, SULT1E1, PGM2, CASP9, KRTAP1-3, SLC45A2, PIK3CA, ATP5PO, UFL1, CREB3L4, HTRA2, PTGS2, METTL2B, PSEN1, OTOP2, ZNF512B, BCO2, DCAF13, EMP2, NPC2, WWC1, SH3KBP1, CCNH, AP2M1, SMARCAL1, CPEB1, CX3CR1, SETD2, EFR3B, MAP3K12, PRDM14, TRIP13, PLBD2, PIK3R1, FBXO7, AP3D1, CHMP1B, BLMH, RACK1, LPL, DMD, COLGALT2, CRIPT, PPEF2, ALG12, GNG3, MPP7, FBXO2, PPARG, HSD17B11, KANSL3, GUCY1A1, RAET1L, PLSCR3, CD59, NDUFB6, FSHR, PLN, SMAD4, CREM, CLK3, TRPV4, IFT81, ZDHHC13, FGFR1, DOCK5, FBXO17, CTNNB1, MUL1, F2RL1, PORCN, GLYATL1B, GLUD1, SETDB1, ELAPOR1, YTHDF3, DHRS7, IL4, IQCN, ATP2A1, PTCH1, USP27X, DNAJB6, WDR19, CBFA2T3, FZD4, NCK1, NR2C1, EPHA4, SMG7, PDCD10, RASGRP1, METTL6, CYP27A1, PPP1R9B, CTNNA1, ART1, NPY2R, TGFB1, DACT1, PF4V1, RARA, KIF1C, JCAD, PLA2G4F, GHR, MAPK10, SLC24A1, MFHAS1, NKX6-1, KCNMB2, MECP2, CHEK1, CBLN1, PTN, G6PC1, VPS18, SLC25A38, GOLPH3L, FGF9, KCNE3, WRAP73, RSPO1, HASPIN, EP300, IMPG1, MRPL58, DMRTA1, CCNT2, SMPD3, HMGA2, INTU, PARP11, SUZ12, OLA1, BMP6, RGS2, SGF29, SLC17A8, CRLF3, S100A12, EPO, MBIP, ZFPM1, UTP15, ATF7IP2, PREPL, OSBPL10, CD27, RAD17, DYRK1B, RDH10, PDS5A, IFNG, CDH4, NPNT, ATP5F1B, ARHGEF12, MFSD8, GABBR1, MAPK3, ERN1, IL13, SLIT3, FZD6, OR1K1, SHISA2, CHCHD4, WNT10B, MYO3A, LFNG, NDUFA7, INPP4B, CHST2, ALDH6A1, ECM1, SIRT1, LALBA, MARCHF7, FAM3A, LBP, MTLN, PRKCE, PPP3R1, GBP2, PTTG1, RFPL1, SEPTIN14, KIF23, SMURF1, FRZB, BTK, UQCR11, MYC, SPG7, C1QC, BMP2, FMO4, OSBPL7, SH3GLB1, MAP1S, ARHGDIA, HIF1A, CORO1A, BBS1, HBB, COX7A1, LTBP2, CEBPA, TBX2, AP5Z1, CALM3, SAFB2, CDK5, SIX4, CLOCK, NUSAP1, KHDC4, GSN, CLCN3, KCNQ3, ALPL, BMPR1B, KIF3B, SULT1B1, GSTM1, NECTIN2, CDC14B, TICAM1, ORC4, RNASE2, SOCS2, STX12, LINGO4, KLK6, BBC3, CA5B, PKD2, BCAN, CLMP, OPRD1, FLOT2, DUSP10, DKKL1, PTPRS, TMEM223, TP53INP2, MAPK12, CD5L, PINK1, AGK, RPL37, KDM4C, DKK1, INHA, FABP7, ATP1A1, NBR1, OXSR1, MOB3C, KCNH6, FGF8, FSTL1, MNAT1, SNRPA, IQGAP1, TOPORS, DDAH1, STAT3, RAB7A, LLPH, MANSC4, MRPL12, IRGM, FBXW11, TUBGCP5, RUFY4, HES5, ROCK2, IFRD2, HFE, CNGB1, UBL4A, CD1D, COL11A1, ELOVL2, SPIDR, CDC42EP4, CELA2A, RFC5, MT-CO3, TNFAIP6, SH3RF3, CCNA2, OAS3, SIRT4, HLA-DRB1, LHFPL2, METTL3, DAB2IP, DBNL, LATS2, TM7SF3, NRP1, IK, CFLAR, DNM1, KDM5C, FLNA, VPS54, PAFAH1B2, NDUFB2, PSG8, CRY1, PPP3CC, PPP1R8, ASH1L, RBFOX3, BDKRB2, CNGA4, FGD1, ARTN, CD1C, NOS3, APOA5, IL33, MED13, KCND3, MPO, MST1R, DNAAF1, SERPINA12, GAD1, CCDC42, ATP8A2, ACY1, NUPR1, RDH11, TBK1, CTTN, P2RX7, ROPN1L, VSIR, HAS2, IFT46, F2, FBXO27, TCOF1, CSN2, TAF12, RPL24, CRKL, FGG, ARHGEF5, GPSM2, EPHA3, PLK2, MAD1L1, CDKL5, GZMM, RAB38, PGAM1, USP37, TMEM175, ADGRF5, ZAP70, EIF3M, NBN, GRN, GRXCR2, HLA-G, LATS1, DEFB124, MIER1, MRPS18C, CDH22, YIPF5, NRCAM, CHEK2, SHISA6, SUMO1, HELQ, HAUS4, ARMC9, HSD17B4, SV2A, COMMD7, BIRC5, MYOC, AURKA, YY1, COL4A5, PHF5A, HINT1, GSDMD, COX11, CD83, ATP6V1B1, MYH9, POLDIP3, SLC6A1, PAPPA2, DAZ2, TAF9, GABRA2, ZRSR2, CDC42EP2, EXOC2, BSND, BAX, THNSL2, RNASEH2A, BLOC1S5, LZTS1, MYO1A, SLC2A2, RAB11FIP5, MARCHF9, CXCL14, LMOD2, ATP7A, ISL2, PMS2, KRT3, GCH1, CDC42, MSTN, BEGAIN, SBNO1, KCNK6, SLC8A3, MED27, MID2, PFKFB2, CYP11A1, ING2, PPP1R3B, LSM14A, HOXA9, KMT2C, SLC5A5, BAHD1, CCSAP, MMP12, PTPRO, EPPIN, NAPB, NLRC5, TOR1A, MBOAT7, MYO7B, BICD1, DLG5, AXIN1, ULBP2, DMPK, CDIP1, PLA2G4A, DEAF1, BEND3, C2CD4B, TOMM70, AQP1, DERL2, SLC18A2, CAV3, COQ3, ATP6V0A2, SPACA5, EFNA5, BMP4, CLTA, TGFB3, TCL1B, AQP8, DRAXIN, TFEB, SMR3A, PRKAA1, CBL, CHRNA1, TBC1D3I, KCNJ5, LRRC26, PCDH7, CASQ2, DPP4, FXYD1, PRMT2, CCNB3, CBX4, SLC5A12, IFT20, IRF7, PIK3R2, RCAN2, DLX2, TGFB1I1, FOXO1, HSPA1A, CCL11, SMC5, B4GALT6, CPLX3, CSH1, CHPT1, CDK12, HK2, APOE, CD40, SSH1, YBX1, MFF, DCLRE1B, THAP1, CAMK2G, FANCB, RPS6KB1, CNOT6, BTN2A2, DHX29, PHF20L1, CYP3A4, PLXNA1, RUFY1, SLC7A11, PPBP, DAB2, GPR157, CCAR2, FABP3, TIRAP, HNRNPU, BRSK1, KLK3, INO80, C1GALT1, DMTN, DBF4, ALDH1A3, ZWILCH, CHMP7, WNT5A, ZFAND2A, MLH1, HTR3A, CEP135, ZIC1, ATP5MC3, GSK3B, TACSTD2, DNAJC17, OR8B2, RAD23A, NOL3, CATSPER4, CDK7, RCSD1, ARL6, ATP2B4, CIB1, CREBBP, FOXB1, VAX1, BTRC, SCFD1, SARNP, SPTA1, FUT4, RMDN1, IP6K1, PIF1, MTURN, SPHK1, PDE4B, POLR2I, HBD, PDE8A, RPS24, HYAL1, SHLD3, TULP3, GHSR, NCF2, SRP68, KAT2A, S100A9, APOBEC3G, SIX1, THUMPD2, COPG2, ASPM, GCLC, PSMG2, DYNC1LI1, EFCAB9, OSR2, PACC1, DOK5, CALHM1, SYT15, BLOC1S2, STXBP1, KIF18A, MLXIPL, ARFIP1, LDB1, LRG1, SRC, BECN1, ZFP36L1, LEP, RFPL4AL1, GREM1, ATP13A4, BRD8, NOX3, PDGFD, PPM1F, IER5, ANXA1, ZMPSTE24, GNAI2, METTL21C, ATP6V1H, RNF180, NDRG1, FKBP1A, TMIE, SNCB, MPL, VHL, HRH3, SLC41A3, ZCCHC4, DLG3, CD8A, VPS4A, RAB43, HRG, FOSL2, ULBP1, NUP35, NDFIP2, ATP8B1, DCHS1, CDK5RAP2, RXFP4, TMEM230, MTOR, TCF21, MR1, LHX2, WWP2, ARHGAP15, MARCKSL1, TRPM8, TACC3, PPP1R10, PITPNM1, GOLGA7, NELFE, CCL3L1, DAAM1, CLPSL2, PRKD1, RPS6KA5, VIP, MASP1, HPN, HOOK1, NSG1, AUP1, JARID2, SOX4, ZPR1, CHADL, MAP3K7, GLI2, UTP20, GRIN2B, CNR2, PRKACB, NUDT19, IFNA1, KDM7A, PHF2, ESRRB, ZNRF1, APLN, KRR1, EIF2AK4, TTL, PLCG2, TFB1M, IRS2, FGF23, C1QB, BAIAP2L2, ATG5, XBP1, CNTRL, GMNN, PTPN23, SAMD4A, CACNG7, CTSL, PAK1, TRIM41, DHX37, YWHAB, CDK5RAP3, NPRL2, GPR143, EIF4A3, DMBX1, DHX15, SPHK2, CDKN1C, CCDC6, HBE1, KCNAB1, WNT4, DGKH, SERPINA1, INS, VWC2, SAV1, CD164, VAMP2, CAPRIN2, ENPP1, YTHDF1, PPP2R1A, CTCF, CALR, NUP50, F12, METTL17, SLC25A31, PPP1R15A, MT-ND3, EXPH5, PPIF, OR14K1, LIF, DHPS, SMO, PDLIM1, LDLRAP1, HTD2, C1QL1, DNAJC3, COL3A1, IL4I1, KRT20, WWTR1, SREBF1, SEMA6B, SLC7A4, RAB8A, PROX1, ERCC8, PYGM, NPHS1, SELENOS, SLC24A4, BMPR1A, SOX17, IL1RAP, MAPK8, IL40, H2AC13, C4BPA, HCN2, BRINP2, EIF2AK3, FLRT3, KCNJ11, C1QTNF3, SERPINB10, TXN, CDC25A, HAUS2, XDH, PKIG, CMTM6, MEAF6, JUNB, MAP2K6, HGS, SYT1, ACTG2, FOXA1, CEP192, CCR4, PTK2B, GPRC5B, TRPM4, DCP2, CCR2, ORMDL2, PVR, CAPN6, CDK1, H4C9, IRS1, IRAK2, POU3F2, IL17RD, SCRN2, MYO7A, KANK2, CTNNA2, CCDC116, PRNP, RAD50, THSD1, PEX5, TLR4, PDE6A, IL33R, APPL2, CDK5R1, HSPA1B, LGALS3, GNG11, SLC25A13, DOCK2, NR3C1, CYP1A1, ATF7IP, FUT6, TMED2, UNC13B, DDR1, LETMD1, IFNGR1, ZFYVE26, HBA1, CHRNA7, KIF5C, TCAF2, LRRC38, TJP2, HS3ST3A1, INCENP, FGF2, PARL, SPON1, PAH, BTG2, CADM1, CTHRC1, CACUL1, DNAH11, HRNR, ATP1B3, FKBP4, CACNG3, DDIT4, AVPR1B, MCEMP1, ARMC10, CAPN3, BCAP31, SPRED2, MESP2, PNPLA3, CRK, CHST4, PLS1, KCNA5, WDR77, BCL2L1, CLRN1, ITPKB, MAPK15, RGS7, PTPN11, SEL1L, IL2, NFKB1, CATSPERE, PPARA, DHX9, DCAF6, RC3H1, STPG1, GIGYF2, VTI1A, PDLIM5, KIF2A, FECH, DLG4, ZNFX1, KCND2, HSP90AA1, BOLL, CENPA, CLEC7A, WNT9B, MLST8, CACNA2D3, ASIC1, MEF2C, HOXB4, ATR, EXO1, NMT2, CSRP3, PYDC5, ASF1A, LIMA1, CCN4, SOX11, GCHFR, FBP1, SCG2, HLA-F, IDO1, TBC1D10C, CCNY, ARHGAP29, TAF5L, ZC3H8, PRSS2, CDC20, PAK2, SPTBN5, CSNK2B, RALA, AREG, NSUN5, ITGB3, FXR1, DIAPH1, UMOD, CD80, CASQ1, BIK, EPDR1, FGFR2, ETFBKMT, MRE11, RELN, GALNT15, IKBKB, GAS6, C9, DPF1, ST3GAL5, TACR1

Column: peerj-13-20467-s006.xlsx-c5_go_v2023_2_Hs_symbols-Unnamed_95
Genes (1551): SYS1, TLR9, TRIAP1, MYO3B, ARHGEF16, SAA1, DR1, MLH3, CAPN5, CXCR4, BBS10, SPRY3, USF1, ADA, LRRC38, OTOP3, MAP1A, YAP1, MCM7, USP13, DMRTA2, FIG4, PTGES, DBI, OSR1, PLIN3, HSD11B2, KCNMB4, VAMP3, SERPINE2, THEM4, SLC26A7, NR4A2, SLC25A27, RINT1, NDOR1, PDCD5, ROS1, F8A3, TNRC6C, ARHGAP30, HPGD, UBXN1, PRKD2, CDIPT, GABBR2, SPACA5B, IRGM, MBIP, OVGP1, P2RY1, MSN, MARF1, CSGALNACT2, PCID2, COL2A1, RBX1, PAF1, CHRD, CFTR, TAT, BAG5, IL4I1, PDK2, WDR82, MDM2, EPHB1, TMEM107, DCTN2, KIF3A, SEC13, PTGES3, TRIM56, EGF, PACSIN3, FGF11, DHX36, PPWD1, HECW2, CEBPA, ATXN3, KCNJ6, OSMR, SLC6A4, ITPKC, SERPINE1, DNASE1L1, PRKAA2, CDK6, CARD9, PLCG2, TCEA2, TRIM32, IRF4, DDB1, HMX2, CDH23, CR2, RPS25, ZFYVE1, ARRDC3, SIK1, RASGRP1, CCDC80, H2BC11, USP2, COL5A2, PPP2R1B, NLRC4, DNAJB1, CLCN4, MEIOC, PXK, MT1G, FBLN7, TCAF2, LGR4, CCL13, THUMPD3, CTNNBIP1, ITPR1, PFKFB1, P2RX2, SCRN2, MYO15A, HRAS, FGF16, ICAM3, PANX1, NTN1, SAP18, SMPD1, SAMD4B, FZD5, MCRS1, DNAJC5, LDLR, TOMM5, FRS2, FOXC1, TBC1D20, CLIP3, C1QBP, BPI, MDK, CLCA4, SLC23A2, POLR2G, HIPK2, CTCFL, BDNF, SYT11, PLA2G4B, RSPO2, CRACD, NPHP3, CLTB, CSPG5, FABP9, CNOT8, FERMT1, CD2AP, CADM1, HAVCR2, STX6, PNLIPRP2, DAB2, SND1, ALDH7A1, SSH2, MALT1, CAV2, UQCRB, EYA3, SIRT2, IQSEC2, PJVK, NEK10, UNCX, TGFB2, DTX1, PTPRC, LPAR3, SNAI2, FMO5, EPO, SIRT6, BBLN, DICER1, SLC26A6, TFB2M, SORBS2, PPM1D, LHX5, UMOD, SEPTIN7, CLCN1, CASC3, PTK2, RPL10, KDM5D, ALDH8A1, MBP, PRDX5, PARK7, SMO, SELENOS, SGMS1, CLK4, CHMP7, AR, PIAS4, MYOD1, PIP4K2A, HOPX, GNPAT, PLCB1, SCARB1, AVP, MUSK, KRTAP1-4, CEP63, CRHR1, H4C15, PTCH1, MYH7, STOX1, NDUFB7, CLK1, PTPRU, SPAG9, FGA, CAMK4, BMI1, SRPRA, KCNMB3, CASQ2, PRMT7, FDX1, ASPN, GAS6, PDXP, CDC42, RPL37A, TNF, MT-CYB, HEMK2, SLC24A2, LIAT1, PFDN5, OR8B3, SNAP25, LGALS3, OR14L1, NEDD4, UBB, TMBIM6, OSBPL11, CARD8, BACE1, EXOC1, NTRK2, AURKB, RNF111, MPHOSPH10, TRAF6, C3orf70, AXIN2, CFL1, FUT7, SIRPA, PARM1, INPP5A, CD1D, TBX20, OR10Z1, LTBP3, PBX1, ARL13A, SLC13A5, DYNC1LI1, GRPEL1, ATP6V1H, C4BPB, NREP, UNC13C, MAD2L1, PRKG1, TCAF1, ATM, HSD17B12, TUBB8, ZNF675, G6PC2, CCDC62, SCRN3, PSG9, BAX, D2HGDH, HTR1B, DLG1, RAB3GAP1, MRPS21, GNL3L, PSMG2, PIGW, ZNF16, LARGE1, VCAN, CSGALNACT1, ATR, FAM89B, DERL3, PLA2G10, PRKCB, CCNE1, GABBR1, ARMCX5-GPRASP2, H3-3B, FARP1, JKAMP, PARP14, APOL5, CNTNAP1, DAPK1, HTT, CD79A, COLQ, CPEB3, SLC38A2, MOXD1, DAW1, GIGYF2, DPYD, METTL18, FOXC2, DNAH14, IRS2, SHLD1, HAUS5, CXCL12, TMCC2, PAK1IP1, XPO7, HCLS1, XCL1, ENPP2, CCDC3, KRT36, ZNRF3, PPARA, COL3A1, SOX8, SDR9C7, NPRL3, EN1, TIRAP, TMEM59L, TEK, HFE, HSPE1, SLC19A1, IL27, TACR3, CDC42EP3, RUNX3, ARHGEF19, TF, FGF2, GRHL2, CEACAM1, FKBP1B, PRKCZ, HYDIN, RAB7B, ZC3H12A, SMC5, GUCY1A2, IFT52, CPT1A, ENKUR, TAFAZZIN, CNOT1, CHST4, INHBB, UTP18, RANGRF, GREM2, REN, CDC42EP4, SCRIB, IST1, BCAP29, TRDN, TMEM74, GSDME, CRIPTO, DCT, EXOSC9, PAK5, B9D1, PLXNA3, PDLIM5, RAB8B, RAET1E, FXN, HLA-F, EID3, TIMP1, ITGAV, NOP2, METTL3, OBSL1, NUP37, CAV3, ARHGAP21, VTI1A, SLC25A13, IL6, IQGAP2, HBEGF, IHH, SNAI1, FGF9, ITGB1, TOP3A, DUSP10, DLG3, ATP2A2, SCOC, DDR2, P2RX4, CYP27B1, ATP6V1A, DOK6, TMOD3, GNGT1, NOTCH1, CAMLG, HAP1, ATP5F1C, MED30, MOGS, DCPS, AP2S1, FCGR2B, BEST1, TAF10, FABP5, KRTAP9-7, CYP11A1, RYR1, PEX7, RC3H2, ATP6V1B2, YRDC, CITED2, FRMPD4, PLK1, PPT1, BMP8A, MAP9, CSRP1, E2F1, DAZL, PKD2L1, ZFPM1, CCN5, MTDH, MAPK7, BRS3, WNT6, ALG13, DDAH2, PIK3R2, PLG, DYRK3, BDH1, DMTN, MMP8, BIN1, RIMS2, ITGB1BP1, ATP5MF, OGDH, TDRD7, RAB5A, PLK3, NUDT7, LYVE1, ALAS2, FLCN, MARCHF7, PRKG2, COL14A1, CSE1L, RASSF2, EPHA5, EXT1, CNTF, CDK8, ARHGEF10L, ARG1, IL20RB, PCNA, SLC44A1, HTR3B, BMPR2, RGR, TRPV1, LTA4H, NCAN, KLF7, FBXO2, IL6ST, PRAP1, PPIH, ZDHHC17, CAV1, TOM1, DEFB109B, PPM1F, VDAC2, NCOR2, CBL, IL3, MOG, HAX1, PDE4DIP, IGF1R, PDX1, PDE2A, B4GAT1, PHF20, ATRX, NUBP1, TXNDC17, KLK5, HHLA2, BID, PPP2CB, VIM, CDC42BPA, TSLP, EXOSC10, HAPLN3, CLTRN, HOXA7, HELB, CLVS2, BCL9, MRPL13, ZEB1, TPM1, ZFX, SREBF2, DUSP1, ATF5, INPP5K, CD46, LEFTY1, CIAO1, LIN7A, NME6, ICE1, RNASEK, NUP93, EGFR, CASK, NOX4, ARHGDIB, CDC5L, GSTP1, DTX3L, LMAN2, GMPS, PAX2, SNRPA1, HOOK2, LIPA, TTLL12, INCENP, CLCF1, CPTP, CD86, CES1, SMAD4, SH3RF1, GREM1, WNT3, ARX, PYGO2, DGKI, EML2, PPP2CA, YBX1, CTTN, LAMC2, GBP3, CLEC7A, PARP1, ETFBKMT, POU3F3, IRAK3, SUPT20H, CLN8, EPX, SPI1, ARC, LRFN3, SP3, ZYG11B, ATP6V1C2, MTPN, SPRED3, RUNX2, MAPK8, VPS13D, ENPP1, CDK9, SLC36A4, CCDC120, STMN2, CD24, GSTM2, ATP13A5, FSTL1, NOS2, SHOX2, THY1, TRPM4, KCNJ8, ATP7A, HTR2B, DSTYK, PENK, HSPB1, GOT1, FERMT2, LMOD3, H2AC15, FGR, TAL1, FANCD2, HLA-DRB1, RGS4, TARS2, EEA1, SIAH3, DRD3, CFAP52, NCK2, HMGB2, PFKM, INPP5F, PCDHGA3, USP38, ATP5ME, FCHO1, SOS1, FABP1, PAK1, CYP3A43, DNM3, RAD51C, GSPT1, CDK5R1, CCDC22, DNMT3A, GJA1, MAPT, DNAH1, TLR2, SLC22A7, SCG5, TACSTD2, ST3GAL6, GAD2, ATP5F1A, CNGB1, PPP1CA, TWIST1, DDHD2, BCAR3, JARID2, TINF2, ADSS1, RACK1, PAFAH1B3, CAMK1, HAUS3, G6PD, CDC23, PIK3CD, IP6K2, NTRK1, PRX, BMAL1, CDH5, SERPINB11, B4GALT7, WAC, DCTN5, IL18BP, HSPA1A, CPLX2, ARHGEF15, ASB2, FLNA, CD40LG, GATA3, BPNT1, KRAS, FXYD2, DLL1, HYAL2, PDGFRA, BAD, TNFAIP3, ST3GAL3, FLYWCH1, ACTR1A, RAD51, FOXA1, PALMD, CDC16, LPIN1, PGAM2, EEF1A1, F3, FGF8, KLHL25, ANXA11, PIK3CG, ARMC5, SESN2, ZDHHC6, FOXB1, DAB2IP, VPS39, TERF2, PDE6B, FGFR2, PRDX1, SLC12A5, ST8SIA2, AMPD1, DACT3, GFI1, RSPH6A, PDCD4, EEF1AKMT4-ECE2, LIF, FOXO3, RIN3, KCND3, ATP5PF, IFT20, FOXK1, ASPA, CLTC, FGD2, SIRT1, UGT1A1, VPS33B, SLC3A1, PRUNE1, SERPINA5, RBM10, NUS1, PMP22, CASP3, PDE8B, VPS4A, CEP55, EP300, CLRN2, HAND2, CRY2, DNMT3L, TEAD2, F2RL2, NEFL, PZP, SRC, KIF3B, RAC1, KCNAB1, CENPO, KCNG2, TUBB, PIK3CB, C3AR1, GRN, PAM, ATP8B2, LRP5, DUSP3, EDN3, IFNA10, ATP5F1B, NFKBIZ, ERFE, CDK2, SAXO1, SLC25A4, ANP32B, WNT5A, CIB1, PFN2, POU3F2, HOXB13, EIF2B2, PINX1, TUBGCP6, FERRY3, KCNAB2, AQP11, STING1, MYD88, EXOSC3, KLHL10, PAQR3, GPER1, DRC10, C1QL4, USP28, PCK1, TTLL3, FZD4, TGM2, LRRC52, ATP8A1, SCN5A, RAD1, SSU72L3, NAIP, NOD1, NCBP1, MUL1, PIK3CA, ITGA3, PARD3B, CHAC1, GNA11, BMX, C9orf72, CPB2, SYT7, IRF9, MAG, WFDC2, CALHM4, CBARP, N4BP1, TGFB1, KCTD10, CREB1, APC, PTPRS, PTGER4, PIAS1, SULT2B1, RASSF7, TTC21B, FOXP1, COL1A2, PINK1, KIF18B, C3, HLA-G, AQP1, IFNA2, SMR3B, SLC1A1, GIP, DGKQ, MTCL2, MIEF1, CD84, CHFR, LEP, SLC22A9, DDX31, TICAM1, CKLF, DPP4, ATOH1, FADD, MRNIP, ULBP2, TAF6, BSN, GSC, RGS14, PNPLA8, KCNN1, PPP1R3C, ATP2B4, CRY1, HCN3, WWC2, RUNX1, LPAR1, KIAA0319, CBFB, SLC44A4, SCNN1B, CCL3L3, ZCCHC3, TLR3, PIGV, CDKN2B, C1QTNF12, IFNGR2, CHRAC1, CSH2, NXT1, CHMP4C, DHRS9, CCDC86, CYP11B1, FGFR3, CD3E, C1GALT1C1, CCS, RAB7A, COL4A6, KIF22, KMT2C, EPHB2, STAT3, TMEM178A, CASQ1, FURIN, SLIT1, CD28, CD53, CA6, FRA10AC1, MDH1, EREG, CMTM7, MLEC, NAV3, SOAT1, GATA1, COL11A1, RFC2, NQO1, SHTN1, EXOC3, GGT7, JUP, FBXO6, GTF2H1, SLAMF9, CAPNS2, LGALS9, ATRAID, MYO1C, FASLG, N4BP2L2, NR2E1, MFSD2A, ILRUN, KCNN2, RNF207, RDX, RAD21, GRWD1, MYO7B, DNAJA4, HSPA8, KHDRBS1, LAMB1, TCIM, RAB6A, CST1, RARB, ELOVL3, CCN1, CALM1, HIKESHI, TMTC1, PPARG, CNOT6L, CALR3, CHRNA9, APLP1, CHMP2A, KCNJ2, USH1C, RPL35A, SLC20A1, DNAJB9, KCNK7, KPNA1, DIAPH1, KCNA5, APOBEC3H, NRP1, NDST3, CYP1A2, DISC1, BRSK2, POLDIP2, MARS1, IL6R, STMND1, FRAT1, LCE1E, GJB6, CEP290, ATP6V0A4, COX7A2, P2RX6, CARNMT1, YTHDF2, LHX9, SMPD3, NTSR1, CORO1A, CDC25A, COPS4, ARHGAP45, RIPK2, RECQL5, NAP1L4, PTPN9, ARHGAP17, HOXB5, LAMP1, ARHGEF6, SMC6, SNX7, RBBP6, PIF1, CSF1, PABIR1, HOMER2, CEBPB, C2CD4A, MSH2, CREB3, SLITRK1, BANF1, IL20, FBXO3, IMPG2, TMEM59, SLC5A2, PKM, OAT, SRSF3, F2RL1, HEXB, CTBP1, SLC13A4, SPHK2, TAF13, GPR161, CDK16, SIX2, CLPB, MINAR2, SIRT7, CNR1, SLC18A1, YIPF6, CLN5, GNMT, RAB13, NDUFS7, OVOL2, CAMK2B, RNASE3, HDAC9, BMP4, BMP7, CNTN2, CHMP6, RUFY2, MT3, EPHA7, CUX2, NCOA1, FBXO4, CC2D1A, AVEN, GAS1, TMEM106B, IL17RE, BCL11B, TRIM28, ARL8A, SYT4, OR12D1, ZMAT2, SLC7A5, CCNE2, C2CD3, NARS1, SERPINB12, RORA, HNRNPR, DBNDD2, KIF4A, DNM1L, OTOP1, CTSD, MEPE, ORMDL3, COX5B, VTCN1, TUBB4A, TFAP2A, H1-8, NME2, NMUR1, PDGFB, CATSPERG, HCST, P4HB, NUP62, ATG2A, RCAN3, CACNB3, BIRC2, GBA1, ATP2A1, DHX38, ALOX5, FBF1, CACNG4, DPF2, CNGB3, MASTL, NDUFA8, SPART, ATAT1, PRSS3, MRPS30, LILRB1, ID2, CHRNA4, PPM1G, PSAP, CLDN24, SRP72, IFNLR1, SHH, BMPER, CDC42EP5, FA2H, CD19, TRIM71, NDUFB3, RALA, RAP1B, PLA2G15, LAS1L, UTP23, WNK4, BPY2, VWC2L, MMP9, ADH1A, ERBB2, CTHRC1, ERAP1, MACF1, ENPP3, PRL, TP53, FZD7, PLA2G5, TBC1D3K, CCDC61, PHACTR1, MDFIC, BRINP3, NKG7, NLGN2, KAT5, APPL2, TARDBP, LAPTM5, SBNO2, PHEX, CATSPER2, CAT, DYRK1A, EPHA1, KMT2D, PIH1D1, EPS8, P3H3, BMERB1, WT1, PDGFRB, FXR2, TOGARAM1, APP, IGFBP2, INPP5B, ITSN1, IGF1, INHBA, CAPZA1, GNAI3, CDK13, HES5, ARPC2, RSF1, CCNY, ZIC3, SLAMF1, RHEBL1, GNL3, ARFIP2, CACHD1, MAD1L1, BLM, KCNA6, APBA1, CYTH4, HBE1, TLR7, SCN10A, IL2, HSPA1B, CD109, FOXP3, MTMR3, HSP90AA1, GOLPH3, B2M, PKN1, MLXIPL, SPACA7, FAM91A1, MAPRE1, TRPV2, BLOC1S1, C18orf54, MYO18A, ATG2B, DHX16, SFRP1, FSTL3, SNX6, HNRNPU, TBX18, GCK, WEE1, SRI, MIF, CENPE, GAL, MEF2C, CIDEB, RARA, DLG4, GIPR, EOMES, HBG1, MYH9, APPL1, TNFSF13B, SERPINA3, CCR5, CLEC4E, JAM2, DCHS1, GHRHR, KIT, ATP6V1E1, PIN1, REG3G, KLC1, SAP30BP, ARNT, MRE11, STARD13, CLRN3, STAU2, MASP2, FUZ, GNB2, NELL1, CCNI, RALB, IL23A, KSR1, TLR4, OR1L1, MGMT, HMOX1, EPG5, ZMYND8, STMN1, PYHIN1, POLR2J, TET2, FIGNL1, SV2B, TPCN1, RTN4RL1, CDC42EP1, CAND1, CFAP73, ARHGAP22, DCHS2, CDC25B, TENM1, FOSL2, ERO1A, EIF4A3, KAT2B, SRD5A1, SLC30A8, ATP12A, RPL26, LNPK, CYP2C8, EZR, JAK2, SLC2A10, EYA1, IL15, EPHA2, LAMP2, TAP2, LHFPL2, SUCO, DDR1, TCIRG1, ARHGEF11, GJC2, ATP6V0C, KCNE4, IL5, TMT1A, GNG12, SLC38A3, KDM6B, NUP54, CD200, BMPR1A, TNIK, NAPRT, IQGAP1, IL12A, ZWINT, ASH2L, CXCL16, SALL4, INO80B, DDX1, ARHGAP12, IFNB1, KCNH7, HTRA2, MTIF2, TANC2, CHORDC1, MLYCD, PEX13, SYT17, HMGA2, FYTTD1, GADD45A, BMAL2, NCKAP1L, LYN, CCDC88A, FBXL2, TEX14, IFT88, HS3ST3B1, SPTAN1, IL1B, RB1CC1, GPR137, ICA1, USP4, SHPK, CACNA2D4, APOC1, TNNI3K, CD69, AGMO, FBXW11, SIX1, SKI, ATP8B3, MYO9B, GNAT3, HSPA5, MAVS, RHOQ, CXCR1, LONP2, LMO4, PRKAA1, GALNT16, TAF11L9, PPP1R3A, SLC9A1, NCAPD3, TESK1, MAP3K13, NOL3, CCR2, GABRA3, CAD, C5, SLC52A2, GCH1, SETDB2, KDR, HSF1, CCR7, NRXN1, ATP1A2, GDF7, SLC35H1, CD5L, CCL19, MIER1, JUN, CFAP206, SHISA7, PCDH8, SEMA5A, VPS4B, BOLL, MBTPS1, NXNL1, CCL2, GPD1L, OXA1L, HNRNPD, RXRA, MISP, ALDH1L2, NFKBIA, HOXA2, EPHA4, RRS1, BMP5, BRWD1, CPNE1, NFE2L2, EDNRA, HOXB7, LILRB2, HELZ, SRSF6, EDNRB, GPR179, MST1, NPC1, ENG, PRKAG3, SEMA6C, SPX, PLSCR4, WNK1, ATF4, FAM3A, AQP4, COX15, DMPK, BKGD, DPM2, PRCD, BRCA1, EPAS1, DLL4, NOP10, FTH1, TTC19, IGHMBP2, KCNV1, CA7, RNF19A, DBF4B, ARV1, CALCR, GLI3, AVPR2, TNFRSF13C, DCLRE1C, BICD1, RAD51D, TPRN, CYP1A1, TREX1, HMGA1, CXADR, CHRNA7, DMBT1, BCL2L10, SETMAR, FTO, TENM2, PPP2R3C, HTR6, MYO1B, HBA2, MIER2, CNTNAP2, RPGRIP1L, ULBP3, PLCE1, PNOC, ESRRG, RARRES2, FOXO4, KDM8, DOCK3, CTNNB1, DAZ3, GOSR2, TUT7, PYCARD, CATSPERB, TDO2, CNOT4, OSBPL6, MPHOSPH9, DYRK2, CDH11, P2RX7, MRPS2, PDGFA, CELF4, UQCR11, PRDX2, DRD1, SPO11, TGFB3, ATP5MC2, DRD2, PPP3R1, BRIP1, DHX9, LRRK2, WNK3
